Paper: PMC11166791
Gene lists read by software from the paper's tables and supplementary files (Rummagene). Names were converted to human gene symbols, whatever the organism studied; row order is not kept.

Column: 210_2024_Article_2950.nxml-Table_1-1
Genes (8): ACLY, CA9, POLB, TBX2, LIG4, ACTB, FOXC2, DDB2

Column: 210_2024_Article_2950.nxml-Table_1-2
Genes (8): TEK, G6PD, CASP2, B2M, PPP1R15A, ACSL4, LPL, DDIT3

Column: 210_2024_Article_2950.nxml-Table_1-3
Genes (8): ADM, CASP7, TEP1, SERPINB2, GAPDH, DKC1, GADD45G, MAP2K1

Column: 210_2024_Article_2950.nxml-Table_1-4
Genes (8): SERPINF1, DSP, MAP2K3, ANGPT1, CASP9, TERF1, GPD2, HPRT1

Column: 210_2024_Article_2950.nxml-Table_1-5
Genes (8): RPLP0, CCL2, SKP2, MAPK14, GSC, E2F4, TERF2IP, ANGPT2

Column: 210_2024_Article_2950.nxml-Table_1-6
Genes (7): SLC2A1, MCM2, CCND2, EPO, HMOX1, TINF2, APAF1

Column: 210_2024_Article_2950.nxml-Table_1-7
Genes (7): IGFBP3, ARNT, SNAI1, ERCC3, TNKS, CCND3, MKI67

Column: 210_2024_Article_2950.nxml-Table_1-8
Genes (7): TNKS2, ATP5F1A, IGFBP5, NOL3, CDC20, ERCC5, SNAI2

Column: 210_2024_Article_2950.nxml-Table_1-9
Genes (7): IGFBP7, UQCRFS1, CDH2, AURKA, SNAI3, ETS2, OCLN

Column: 210_2024_Article_2950.nxml-Table_1-10
Genes (7): FASLG, BCL2L11, KDR, CFLAR, SOD1, PFKL, VEGFC

Column: 210_2024_Article_2950.nxml-Table_1-11
Genes (7): SOX10, BIRC3, WEE1, FGF2, COX5A, KRT14, PGF

Column: 210_2024_Article_2950.nxml-Table_1-12
Genes (7): XIAP, LDHA, CPT2, PINX1, FLT1, STMN1, BMI1
